Paper: PMC7482924 (part 2 of 2)
Source: Rummagene, which extracts columns of genes from supplementary tables. Genes are given as human symbols even where the study used another organism, and not in the table's order.

Column: pone.0238117.s001.xlsx-Sheet1-gene_name_2
Genes (802): GPR174, FRRS1, TMEM158, CENPK, ZNF19, DRAXIN, CLEC12A, FAM178B, TTC7B, FN1, RUMY1, IQCC, ENKUR, MYOM2, ADGRL3, APCDD1, TTF2, TM4SF19, DNAJC27, PDE7B, OAS2, CCSER1, DNLZ, KLC3, BANK1, PDGFC, HBB, TCL1A, CHST8, CCDC136, THEM6, PLEK2, FGFR1, CIMIP2A, PSTPIP2, TBXA2R, CD1C, SLC19A2, GOLGA8N, PLA2G7, SPATC1L, CALHM6, SRGAP1, MUC12, MTUS1, FMN1, PGLYRP1, ARHGDIG, ZNF888, HBQ1, FCRLA, FOLR2, RTN2, HCN2, HERC5, STAT2, LTBP1, ST7, TEX11, CLEC10A, MUSTN1, ZNF630, ZNF714, STPG2, ZP3, PLEKHG1, SORCS2, NUDT7, PPFIA4, ZNF460, MTX2, LPA, GGH, LDB2, TRPC6, ACO1, RRM2, MTARC1, BCAM, ERAP2, SPDYE2, GK5, NIBAN3, SARDH, GBP1, CCL3, EPSTI1, S100P, TCN1, LTF, VSIG2, RNF150, MMD, DHRS9, WFIKKN1, ZNF713, OVCH1, RAB3IL1, GP9, TRIM22, RAD21L1, FCRL2, MX1, TMEM176B, SNRPD1, TPRKB, SRPK3, TDRD9, POLR3K, ATOH8, VNN1, SEPTIN5, PDE9A, CD79A, AGAP4, IFI44, PPL, NEDD4, NLRP2, SMOX, CD22, RHAG, PLA2G4C, CRAT, SULT2B1, IFI6, ALPL, FAM234A, NCR1, ATP23, IFIT3, TUBB4A, FRAS1, A2M, CRACR2B, SLC7A8, FAM184A, BICDL2, ACE, CIMAP2, SERINC2, ANK1, USP27X, LYL1, PTGDR2, LYNX1, EMP1, XIRP2, GOLGA8O, FCGR1A, RTL5, CD180, GOLGA8J, CAMKK1, SELENBP1, TMEM119, TCEAL4, ZC3H11B, ESAM, SIGLEC14, NT5DC3, GOLGA8R, CORO2B, RPS15A, FZD6, GLB1L2, ZNF16, BACE2, RPP14, RUMY2, TMEM273, DNAI1, P2RY12, EGFR, BTAF1, GOLGA8Q, NPIPB4, ISG15, ADGRA3, KREMEN1, SLC25A29, SPDYE6, RPL36, C1QB, GSTM1, RPL39, TUBA8, HSPA4L, CCL4L2, GARIN5A, TRPM4, SYT17, IFI44L, HBA2, MAP3K7CL, ZBTB20, FSD1, KLRC2, SNRNP25, TAGLN2, DTHD1, B3GNT7, NUTM2B, GP1BB, DCAF12, ALX3, NRGN, SH3RF3, ESF1, TDRD6, KIAA0825, PIGC, COL13A1, IFI27, TRIM5, LRRCC1, EDIL3, HBD, SLC25A39, CETP, PDE8B, DNAH1, FRMD5, LAMC1, KLRF1, CASTOR1, SHANK2, BEGAIN, ZNF486, ABCB4, GZMB, CCR9, H3C10, NUTM2G, DDX60, PAX5, MTX3, E2F1, HPR, SLC2A14, POTEE, ACOXL, KCNG1, RTP4, LAMP3, PCDH1, PDIA2, BRIP1, NBPF14, MMP17, SLC41A2, TUBB2B, CLDN5, MARCHF3, ANGPT4, CEACAM6, FAM20A, NUGGC, SPATA9, GALE, NEXN, NID1, ENOX1, ANKRD30BL, MLIP, DBNDD1, POFUT3, CEP170B, RAP1GAP, SLC38A5, NPIPB15, COL5A3, LMNA, RPS17, IFIT2, PNMA6A, TSPOAP1, SMIM30, DEFB107B, CYB5R5, PIERCE1, SLC6A8, KANK2, SFRP2, BTNL8, H2BC18, RSAD2, SYNE3, PDZK1IP1, DLGAP2, GNAZ, LARGE2, H2BC21, SAV1, GON7, CD8B2, INSL3, RAB30, CLDN20, FGF13, OR52A1, GRAPL, C4BPA, PCBD2, CLNK, ATF3, SASH1, MRC2, OR2W3, GGT5, PRORP, TUBA4B, LRP5, AFF3, LYG1, SOX5, STAT1, GBP4, RGPD4, ACOT11, GRHL3, RIMBP2, PRXL2A, AGRN, CCDC61, HP, CFAP58, SUSD4, OR2I1, TRAM2, CENPU, COQ5, OTUD3, TMEM256, GBP2, ARK2C, RIMBP3C, BCO2, FKBPL, TBC1D3B, AJAP1, FAM110B, NPIPA3, MAVS, DNM3, PLXNA4, H4C8, GSTM2, ENHO, AXIN1, C3AR1, HLA-DQB2, LIPA, NCR3LG1, RHBDF1, RSPH14, RBM38, TREML4, DEGS2, PLD4, GOLGA8T, SGCD, PLB1, SIRAL2, GSTM5, ME1, FBXL16, GOLGA8H, SH3PXD2B, SPDYE2B, SPIB, EPS8, CHAD, GPX1, CADM1, CALD1, NPIPA2, LYPD2, HBA1, ZNF662, CRMP1, SMYD3, SH2D4A, PLXDC1, PDE11A, AFF2, NPIPB6, SPX, C9orf78, SRXN1, TCTN2, WDR88, PRSS33, FSCN3, DACH1, CNRIP1, DENND2B, BOLA1, SNTG2, RYR1, BATF2, ANK2, GFI1B, RNF213, ZNF181, JMJD7, OAS3, TMPPE, PARD3, UPK2, CLEC9A, RAB11FIP3, PARP14, MTCL3, FDXR, BUB1, GPAT2, ZBTB7C, FHL1, MUC20, IFIT1, DCAF4, RHOBTB1, LONRF3, PTPRK, NRP1, CD79B, RFESD, SPRED2, EVC, RNF10, ATP2B2, TMEM108, SDC3, TIMM10, MEIS1, GOLGA6L10, RPS29, GPC2, MMP26, DMRTC1B, CCDC183, CHIT1, TMEM163, PAK3, LRP8, PITPNM3, ARL6, ZNF641, ALG1L2, RBP5, MYO3B, SPDYE1, APOBEC3A, SMTNL1, POTEF, LARGE1, MKI67, HFM1, SERPING1, EFEMP2, MMP9, CR1L, RPS26, GOLGA6L4, MYO6, CD200, AFAP1L2, APOL1, PGAM4, ANGPT2, LGALS9B, H2AC25, ZCCHC2, GNG11, DNAI3, CDCA7, CNTNAP3, CCDC163, B3GAT1, EXOC3L1, ZNF683, SHOC1, ELANE, HBZ, SGCE, THSD7A, CACNA1H, ZBED6, AMY1A, HES1, USP18, LRP2BP, OAS1, PABPN1L, ZNF418, TANC1, TOP2A, MID1, NBL1, B4GALNT3, MYCT1, PTGDR, MAP2, BRCA2, UPB1, PDLIM1, ARHGAP22, ADCK1, KIFC1, FCRL5, AGMAT, UQCC4, POTEJ, ARHGEF10, ADARB2, ST6GALNAC4, FHIT, PHACTR3, XAF1, SPP1, ABLIM3, OSBPL10, RDH16, PODN, SACK1H, TNS1, NUDT4B, FAM3B, PDGFRB, SSTR3, ARHGAP24, CYP2D7, MICAL2, TNFSF4, MKRN3, DIAPH3, LRRN2, CD14, FAM167A, SPEG, LILRB5, CR2, SLC35F1, ITGAD, PTCD2, SAPCD1, CTAGE4, SLC26A3, ZNF404, GRID1, LTC4S, PLEKHG2, DGKK, WASF3, LACC1, DECR2, NNAT, CMPK2, FBXO6, RGS11, SPRY3, CDH4, HKDC1, ABCA1, PTCRA, CCDC24, ELOVL7, CPA6, MATN1, ZNF100, ERC2, RPS27, NETO1, GOLGA8A, SLC5A9, ABCA5, VPREB3, CENPF, CLEC12B, ITGA2B, UNC13C, H2AC11, DEPP1, HELZ2, KHDRBS2, MS4A1, CCDC78, CDH2, LIX1, OSBP2, CBS, CA6, SLC16A14, ABHD17C, CXCL5, LINGO1, ADTRP, TMEM63C, NCAM1, CD177, CEBPE, GUCY1B1, LIMS3, BACH2, RAMACL, ATP8B3, CSGALNACT1, PGA3, DMRTC1, AIM2, CALN1, AFDN, SPOCD1, RNF144A, IGSF9B, FHL3, THSD4, IGL, PARP9, PRKAR2B, UMODL1, CDK20, SERPINE2, SH2D1B, GCNT3, PPM1N, ICA1L, AP1M2, ST18, RPL27, PHLDA1, ZNF668, NPIPB5, CAMK2N1, ENAM, CYP2D6, DSP, GPR15, CPA3, APOL3, PDPR, ARGLU1, YBX3, ZNF852, CACNG8, RPS21, HID1, FNBP1L, SEZ6L, RBMS2, CYP7B1, NHSL1, HBM, GUCY1A2, BTLA, ZNF385B, PLVAP, OLIG1, NTN1, PIBF1, ZDHHC1, ETV7, UNC79, ANKRD36C, TRIM47, WHRN, MPG, POTEI, ANKRD22, RBM44, TAF3, SYNPO, HDAC11, NPIPB9, CDH26, NLGN2, TFB1M, NELL1, MMP8, CDH24, SAMD9L, LOXHD1, CD163L1, NRG4, AMY1C, NSUN7, CYB5D1, JCHAIN, KDELR3, CD274, MEI4, CPLANE2, NCAM2, GBP5, GOLGA8K, SEC14L3, GPC3, NRG1, EIF2AK2, KIRREL3, SMCR8, FECH, KAZN, LGALSL, DHRS13, DACH2, FOLR3, TYMS, CKB, BCAR3, FFAR3, SIGLEC8, CD19, VASN, ZFR2, KRT1, ZNF69, DYRK3, IL1RAPL2, ANKRD9, PCYOX1L, PCDH9, BEAN1, TNFRSF17, ABCG2, TBC1D3G, THNSL2, ADGRL2, TUBB6, ICAM4, SLC44A5, TUBB2A, MAP1LC3B2, ZNF90, MYBL2, THBD, MPO, TSC22D1, SLFN13, PZP, SEC14L4, MFAP3L, MROH7, TPPP3, ZBP1, EAF2, RANBP17, ZFYVE9, CD38, WWOX, SLCO5A1, SPATA32, CLEC4F, NPIPB3, APOL6, DPM2, ANKRD18A, ARHGAP15, OASL, RPP21, TP53TG3C, SAPCD2, MDGA1, LUC7L, TDRP, GLIS3, GOLGA8M, AK5, ELL3, MYH7B, CDKN1C, PHOSPHO1, ARVCF, KLF1, SLC24A4, GOLGA8B, BTNL3, YPEL4, TRIM58, SPARC, HBE1, CASTOR2, SPIN4, IL27, TMEM44, VSIG4, PDPK1, SPIN2A, SH3BGRL2, ZNF678, ZNF717, CEP128, SCML1, GPR162, PTH2R, AZU1, UBE2L6, JSRP1, BEND4, HLA-DQA2, ABCB6

Column: pone.0238117.s001.xlsx-Sheet1-gene_name_3
Genes (1140): SMIM26, RNF150, SPRY3, NRCAM, PARD3B, RHOBTB1, ZNF683, KIR2DL1, CACNA2D1, POTEE, RDH16, LYNX1, RPS18, ST3GAL6, PCBP3, TKTL1, TLR3, CFAP54, LHFPL2, COX14, ENPP3, GPC3, CACNG8, LYG1, PDE6G, SPATA32, STAB1, PRRG4, SATL1, TCEAL4, CNBD1, GPR20, MAVS, RPS28, NETO1, KISS1R, BIK, ZNF713, RNF217, LCN6, POLR2L, NEURL1, GBP5, SCML1, GNLY, NEGR1, ABO, MXRA7, ZNF804A, TRPM4, SLC38A5, TGM2, CCDC17, KCNH8, FZD6, CFB, NUTM2B, DENND2B, JAM3, MSC, TVP23C-CDRT4, XPNPEP2, PDZD2, RHCE, WDCP, CNTNAP3, HPCAL4, NDUFB3, NR1D1, CNTN5, FSTL3, RPF2, ZNF404, CSMD3, SEC14L2, NKG7, THNSL2, PLD4, MYRF, OAF, NUTM2G, PDZK1IP1, PLEKHA1, TRIAP1, AIM2, NDUFA3, RPS27, FRAS1, OSBPL6, LPAR5, DCDC1, ASIC2, FKBP14, KCNE1, APLF, PDE11A, CDH18, STYXL1, MT1X, CD300LF, ATRNL1, FOXP2, AGMO, KIF27, ZNF385B, PPFIA4, RGPD1, FAM114A1, BANK1, DMRTC1B, SNRPF, RPS25, TPPP3, XK, CCDC163, NSMCE2, PITPNM3, NRXN3, ZNF80, TESK2, GRIK2, PPP1R35, CBS, EML6, NPIPB9, SHROOM1, KIFC1, MPIG6B, DEFA4, ATP5ME, NTAQ1, SEMA6C, KCNMA1, LRRC37A, NEDD4L, TOMM7, MDGA1, TMEM238, RPL23, STPG2, SEC61G, CASTOR1, MAK, BOK, CD38, TAF1A, RPL37A, DHODH, NICOL1, ZSWIM5, CXCL5, ANG, DPP6, CLTCL1, APOBEC3H, DMXL2, OLFM4, OCLN, GBP1, HLA-G, PLPP5, SLPI, S100Z, RNF2, RIMS1, CHTF8, RGPD3, PTCH1, SPTBN5, UQCR11, CLEC18C, UNC45B, PTH2R, SPON2, ETV7, TMSB10, NUTM2A, LIMS3, NPIPA3, HCN2, SERF2, TTC6, STXBP4, HPSE2, RRM2, LGALSL, EFCAB6, ZNF792, HES4, AMDHD1, ADTRP, C5orf34, MKI67, TNNI2, CADM2, MPZL2, TTC9, CCDC15, DNAH7, IL1RAPL1, STON1, ZNF117, OST4, GRID1, EFCAB12, PID1, NAIP, SYT17, SPOCK1, SHISA4, RPL39, NAV2, FRMD5, FOLR2, ADCY10, RPL37, NSG1, RNASE6, RPS16, AOC1, RGS11, CAMK2N1, CLEC12B, FAM20C, RPS11, WARS1, LOXHD1, CTAGE4, CTNND2, KIF2C, S100P, PDZRN4, APOL1, SNTG1, NPTXR, NUDT1, LRRC37A2, GLI1, SMIM30, DOCK1, ADARB2, MZB1, KLRG1, ELAPOR2, NMUR1, DLG2, TSHR, POLR2J2, NTM, ACOXL, TMEM63C, DCC, ETV4, PRSS33, BEND7, LMO2, RPL28, JAKMIP1, JCHAIN, DLGAP2, FNDC8, ADGRB3, GOLGA6L10, POTEJ, SULT1A2, BCL2L14, FSTL5, CAPN8, SPX, GTF2H2C, CPLANE2, PACRG, AKAP6, TDRD6, KCNG2, NDUFA1, MMP26, NNAT, LPA, HDC, CDC42BPA, ABCG1, MST1, ALOX15B, LRP2BP, ABHD12B, RIMBP2, ENAM, ARL6, NUDT4B, NIPSNAP3B, CFAP58, SLC7A8, RTN4R, ELOVL7, NAALAD2, PGA5, FMN1, SORCS1, ACO1, FCRL6, ESAM, TIMM10, PAX8, CIB3, SPMIP2, DLC1, TMEM45B, WLS, PGM5, CRMP1, DACH1, PNCK, MARCO, KRT1, CCDC9B, MGAT4C, RPS15A, DRICH1, DGLUCY, CLEC18B, AMOTL1, SLC2A14, POLR2J, FAM194C, KIR3DL2, SPACA6, FAM110B, HSD3B7, KRT72, DEFA1, H2AC18, BCL6, FKBP1C, MROH6, FPGT-TNNI3K, NDUFAF8, INAFM1, PRSS23, FCRLA, CA8, GKAP1, GASK1B, LRRC37A3, PLB1, MEST, PROS1, C9orf72, RHD, TRIM32, TMC6, GZMK, ROBO2, FHL3, DSP, TOP2A, SLC1A7, GPR34, NEK11, EDIL3, KIFC3, SCN9A, CEACAM6, HRH1, CLEC1B, LILRA4, NTRK1, EMP1, TRPC6, ZNG1B, CD22, RPL36AL, B3GLCT, RUMY1, PNMA3, SCNN1D, VPREB3, STON1-GTF2A1L, CD151, IL27, GRM7, LIM2, IQCJ-SCHIP1, CES1, TRIM56, MTARC1, SEMA6D, RELN, MRPL50, IKZF2, POU6F2, RPL35A, MMD, ORM2, GOLGA8T, GAREM2, FAM234A, TJP1, PTPRD, EPSTI1, IGL, TMEM232, GALNT13, ZNF100, UQCC4, MAGI2, ADGRL2, VNN1, PTS, NOXRED1, CFAP299, PRKD1, TEN1, LCN10, KATNAL1, PPCDC, SLC22A4, PIK3R3, EVC2, SESN1, KRT10, DDIT3, MYH10, SLC16A14, SLC45A3, DTHD1, SLC27A6, GOLGA6L9, GOLGA8J, SLC26A3, ATL3, CCDC134, KCNG1, GOLGA8H, GCSAML, CLDN20, MAGI1, GFI1B, MAP3K7CL, KCNJ6, DUSP14, CARMIL3, RBFOX3, WDR97, MYBPC3, ITLN1, SDC3, RAB15, ANKRD22, LST1, EGFR, RPS26, RFX2, ROBO3, PLGLB2, SHANK2, FOLR3, TMEM256, CASTOR2, UPB1, PGAM4, CRYZ, IL1RAPL2, FHL1, GZMH, CFAP45, RPS17, NEO1, POLR2J3, TLCD3A, RPL24, RPL35, TNFRSF13B, H2AC19, GGH, PNMA6A, CMBL, CDH20, GLIS3, COMTD1, SATB2, GNAT2, RAD21L1, ZFP57, SMARCD3, GPC6, MLKL, PGRMC1, CCL3, IFITM1, TPM2, CCDC112, ANKDD1A, C12orf57, BFSP1, CD177, SLC4A4, VAMP5, GPR25, LILRB5, CCL3L3, ZNF502, ERC2, CNTN4, LRRC4C, WSCD1, CACNA1E, SRGAP1, CABLES1, PDE1B, TBC1D12, ZNF880, TCF7L1, CNTNAP3B, NRG3, ERBB4, GREB1L, POFUT4, CASP5, CTSE, HSPA4L, SERPINB10, CXCR6, CKB, RPS29, DHCR24, FARP1, OR52A1, PDPK1, ENHO, PF4V1, CTNNAL1, DPP10, MT2A, PLAC9, ACER1, CCDC144A, HS6ST3, ARHGDIG, H2AC25, RBPMS2, DMD, RPL38, CR1L, CPA3, NPIPA2, SLC22A1, SLC36A1, IGF2BP3, IGSF9B, RAB13, SGCZ, H2BC18, AXIN1, SERPINF2, IGFBP3, CHST8, FAS, FGFBP2, PCBD2, STARD4, PDGFRB, PLCH2, AGAP4, NT5C3B, YJEFN3, PLTP, SH3RF3, SPOCD1, MCF2L, TNFRSF18, THEM6, MSMO1, ZBTB10, FGF14, DEPTOR, DBNDD1, NT5E, TMEM14B, DEFB107B, COL6A1, GMDS, LIX1, PTGDR2, GLRX5, ADGRL3, BPI, AMY1A, LRRC20, PCDH11Y, DAB2, CDH26, LAG3, DNMT3A, FGD6, SERPING1, ITM2C, TNFRSF21, SERPINE2, SLC24A4, CADM4, CORO2B, CXCR5, ATP5MG, DSCAML1, ZNF460, GOLGA8Q, ROBO1, NDUFAF2, CDC25C, CITED4, DOK6, HYPK, ATP1A3, SLC30A4-AS1, PAK3, CLEC17A, ZNF697, DSCAM, SUGCT, SEC14L3, SIGLEC15, PTPN13, TOGARAM2, SACK1H, DOCK4, FBXL20, MATK, PI3, TMTC2, CSMD2, TMEM150B, MOB3B, IFI44, BACE2, CLVS1, FKBP9, NUP35, ARL17A, PLAAT3, TANC1, CTSF, DTL, SGSM1, THSD7B, NRGN, ALDH1A1, TRIM9, TMEM102, FAM20A, DGKI, TXNL4A, XIRP2, BLVRB, MLC1, MYBL2, NSUN7, OOEP, KLRD1, SLC22A15, STX8, SRGAP2B, RGPD4, SHOC1, PTPRT, CLEC9A, CLEC10A, RAP1GAP, ABHD3, NT5DC3, CALHM6, DRAM1, ZNF641, CCDC149, RPL41, PLA2G7, DEMA1, ZNF684, KIF19, TENM3, SASH1, PGA4, SLC44A5, UNC13C, DDR1, CASP7, POLR2F, LGR6, IFITM3, NELL1, DNAJB13, NBL1, CYP4F12, IL34, LUZP2, FAM3B, SLC39A14, WFIKKN1, PLA2G4C, AFF2, LIMA1, NDFIP2, C2, RALYL, SPDYE2, CHIT1, KALRN, PSTPIP2, PLEKHG6, CADPS2, RPS13, STXBP5L, IL24, NKX3-1, RBP7, LDOC1, CX3CR1, MYOM2, PKP2, GTF2H2, NLGN1, ASPH, NPAS3, DISP2, FGF13, PLEKHM3, MROH7, SPIN4, USH2A, C6orf163, TMC5, DEFA1B, CEACAM8, SLC5A10, S1PR3, FCRL3, TMEM132D, MDGA2, NAALADL2, SYT1, PODN, ARRDC4, MTSS1, C16orf95, EXOC3L1, GPR15, PSRC1, TNFSF4, SLIT3, TSSK4, DPF3, PRR19, GSTT1, VSIG4, CLSTN2, NDUFS5, NAPRT, LYPD2, GON7, CADPS, DISC1, SLC12A1, XKR4, PZP, S1PR5, CEP112, SRPK3, FCRL5, TMEM178B, LRP6, MEI4, TCN1, SELENOH, CCNB1, SLFN14, RPS21, RGPD2, TNNI3K, LY96, LINGO2, POTEI, SPOCK3, MTUS2, C4BPA, ENTHD1, KRT23, HLA-DRB5, PCDH1, HAGH, LILRA3, UBALD2, TVP23C, SULT2B1, NPM3, CCDC30, FPGT, RSAD2, ST6GALNAC3, FLT4, TEX11, SEMA3A, HBG1, CATSPERT, TUBB2A, TNFRSF17, BOLA1, ITGAD, KCNA3, COL4A4, ZNF852, GSG1L, WHRN, EGLN3, NTN1, UGT2B11, CD200R1, CD274, LAMC1, GPM6A, CD19, GZMM, BATF2, PDZD4, DPM3, RELL1, NUDT7, PHLDA1, ABCG2, RNASE4, DEFA3, LILRA5, LDB2, CYTH2, IL2RB, NEK5, SLC46A2, RPL36, NKAIN2, PROM1, SV2A, NOL3, SPECC1, NPIPB6, GEMIN6, B3GNT7, LRRTM4, CMTM2, KIR2DL3, CETP, KIAA0319, CNTNAP5, BICDL2, ZNF19, ELOB, ALK, KCNH1, DGKK, LRMDA, FCGR1A, GUCY1A2, CSMD1, CDKN1A, L3MBTL4, PPDPF, TTC34, NHS, SYT2, LRFN3, TCF7L2, GNGT2, ATP2B2, CA10, HGF, SORCS3, EOMES, KLHDC8B, KCNMB2, MTFMT, DIAPH3, LZTFL1, KIR3DL1, B4GALNT3, CC2D2A, TTF2, LBH, ARHGEF10, TUBB4A, C9, PRF1, PET100, SH3PXD2B, PSD3, ZP3, CD8B2, H4C8, DST, EID2, CYP1B1, CCL5, TENM2, SEMA3C, H2AC11, DHRS9, NRG1, MC1R, TMEM132A, LBX2, NPIPB7, PDE9A, IFI44L, MAP1LC3B2, LRP1B, RANBP17, RAPGEF5, GLT1D1, DRD4, PNPLA7, COX8A, TCL1A, LRRC18, SLC2A8, S100A13, MS4A1, TLCD4, ELL3, NT5DC2, BRI3, CD200, PCSK1N, BTNL8, VASN, NALF1, ZNF8, DMTN, KLC3, SMPD3, PEBP4, RPH3A, MYL5, SPIB, UBXN10, KIR2DL4, SPDYE6, POFUT3, GIPC2, RXFP2, ADGRA3, TMEM132C, HBG2, TEX9, SPDYE1, DNAI1, SAMD9L, HECW2, CLEC4F, CCL3L1, ZNF668, CALN1, FXYD6, FGFRL1, SLC35F1, PSPN, MT1F, GRM5, KLRC4, ZCWPW1, SPDYE2B, KCNIP4, CNR1, SNX16, TIMM23B, SYCP2L, NKAIN3, NXN, PDE3A, PPL, TMEM108, TXNDC5, CACNB4, GALNT17, MAP2, HBQ1, CHODL, GRIK4, KIF5C, HKDC1, CATSPER1, POTEF, CYP2D7, CUEDC1, CLEC18A, FXYD6-FXYD2, RNF175, MORN3, AMY1C, NBPF3, IFITM10, DEGS2, ZSCAN5A, CTNNA3, ELANE, SIGLEC8, GPR18, DACH2, CDHR1, PTGDS, FAM151B, GYPB, ATP5MK, GRIN2B, SLC25A23, UBL5, CCR9, PKHD1, RBFOX1, AGBL4, AGBL1, ZNF90, ATOH8, GALNTL6, SLC25A21, GPAT2, FCER1A, CYP7B1, OR2I1, KLRC3, ABCA1, LRRC43, CDCA7, IGLL5, TUBB2B, SGCD, COPRS, C1orf198, EVC, ME1, RBBP9, SH3BGRL2, MTLN, EID2B, ZNF804B, FGF12, DRC9, MRAP, PSPH, VASH1, FAU, ITGB4, SLC14A1, CACNG6, EVI2A, ZNF593, HELB, CDH2, ARL17B, TRPM3, TUBB3, ESRRG, ROMO1, SLC4A1, H3C10, TMEM273, TRIM2, EPHA6, CCSER1, NLRP2, ADGRG1, WASF3, RPL34, AKAP12, SMCO4, CAMSAP2, TMPRSS9, GZMA, SLC8A1, ANGPT4, AIRE, PCP4L1, NDUFB4, AHSP, MGST1, KIAA1217, CCL28, UMODL1, NDUFA13, N4BP3, GRIP1, ADGRB2, PCDH9, PLA2G4A, CYP2S1, PAQR6, NUTM2D, SMTNL1, THBD, TSPEAR, MTCL3, KSR2, C10orf143, PLD5, IFNAR2, RUMY2, COX5B, MTMR11, SLAMF6, CTSW, NPIPB8, NR1I3, PCYT1B, SPRED2, CTNNA2, GGT5, POLE4, CPA6, SNRPG, MID1, PDE10A, UTP25, LRP5, GPT2, GRID2, DTNA, RPL27, F2R, CFD, CDKN1C, S100A8, ALPK1, PDE1C, TCTN2, PCDH15, STK32B, ENKUR, KNL1, SRSF8, RPS14, OVCH1, NECTIN3, CELF6, NID1
